Paper: PMC10176294
Gene lists read by software from the paper's tables and supplementary files (Rummagene). Names were converted to human gene symbols, whatever the organism studied; row order is not kept.

Column: 43031_2023_72_MOESM2_ESM.docx-0-Sci-fis
Caption: Supplementary Material 2
Genes (19): FAU, HTR1E, PSMD1, RPS13, RPS15, RPS16, RPS17, RPS18, RPS19, RPS20, RPS21, RPS23, RPS24, RPS25, RPS26, RPS27, RPS28, RPS29, RPS5
